Paper: PMC7368417
Gene lists read by software from the paper's tables and supplementary files (Rummagene). Names were converted to human gene symbols, whatever the organism studied; row order is not kept.

Column: mmc5.xlsx-Table_1S-Gene
Caption: drugs according to clinical consideration (see Experimental Procedures), which resulted in 145 molecular entities (**Table S4**)  Table S4: 145 Drugs with Their Correlated Genes, Related to Figure 3
Genes (27): ABCG2, ACE, ACE2, ADAMTS1, CTPS1, CYP3A4, CYP3A5, CYP3A7, IGF1R, INSR, KCNA10, KCNJ2, KCNJ6, KCNJ8, LPL, MAOB, MAPK9, MKNK1, PDE6B, PDE6C, PIK3R3, PTGS2, ROCK2, SLC15A2, SLC1A2, SLC5A8, TBXAS1
